Source: Rummagene, which extracts columns of genes from supplementary tables. Genes are given as human symbols even where the study used another organism, and not in the table's order.

Genes (349): ABCF2, ACAA1, ADNP, AGFG1, AIP, AK4, AKAP8L, ALDH7A1, ANXA7, AP2A1, AP2B1, API5, APLP2, APOB, APOE, APP, ARHGAP11A, ARL6IP6, ASNS, ATAD2, ATP6V1A, ATP6V1F, ATXN2L, ATXN3, BABAM1, BAG5, BAX, BCAS2, BCL10, BCL7C, BOD1L1, BOLA3, CAB39, CACYBP, CAP1, CAPZB, CAST, CCDC6, CCN2, CCNA2, CDC42EP4, CDR2, CENPV, CFI, CHAMP1, CHD4, CHD7, CHURC1, CISD2, CKAP5, CKB, CMTM7, CNOT1, CNOT2, COG4, COPA, COPG1, CPD, CPE, CPSF7, CS, CST3, CTNNA1, CTNNB1, CTR9, CTSA, CTSD, CUL5, CXADR, DCAF7, DCXR, DDAH2, DDX1, DDX24, DDX52, DHX36, DHX9, DLD, DNAH3, DNAJC3, DOHH, DYNC1H1, EDC3, EFTUD2, EIF2S2, EIF4A2, EIF4A3, EIF4EBP2, EIF4G1, ENO1, ENO3, ETFA, FAM171A1, FAM91A1, FASN, FBXO22, FEN1, FGFR4, FIP1L1, FKBP10, FN3K, FXR1, G3BP2, GABPA, GADD45GIP1, GART, GCA, GDF15, GLG1, GLO1, GLOD4, GLRX3, GLS, GLUD1, GNB2, GNS, GOLPH3, GRSF1, GSKIP, GTF2F2, GTPBP4, HADHB, HDDC2, HDDC3, HDLBP, HECTD1, HGS, HIKESHI, HK2, HMGB2, HMGB3, HMOX1, HNRNPA3, HNRNPC, HNRNPK, HNRNPM, HOOK3, HPRT1, HSD17B12, HSDL2, HSP90B1, HSPE1, HYOU1, ICAM1, ID1, IDH1, IFI30, ILF3, ILK, IQGAP2, IRGQ, ISG20, ITPA, JAG1, KANK1, KIN, LAPTM4A, LDHA, LEO1, LGR5, LIG1, LIPA, LMCD1, LMNA, LRRC47, LSM14A, LYZ, MAD1L1, MAGOH, MAP4, MAP4K4, MAPK14, MCM6, MDH1, MED9, MGA, MICA, MIPEP, MLF2, MMS19, MNAT1, MOCS2, MPST, MRPL46, MRPS2, MTAP, MYD88, MYH9, MYO18A, NACA, NAPA, NCR3LG1, NECTIN2, NEDD9, NES, NFKBIE, NOB1, NOL6, NONO, NOP10, NPC2, NSA2, NUCB1, NUDC, NUP54, OLA1, OXSR1, PA2G4, PACSIN2, PACSIN3, PAIP1, PARD3, PARD6B, PCYT1A, PCYT2, PDHB, PDXDC1, PEG10, PEG3, PELO, PEX19, PGD, PGRMC1, PHB2, PHLDA1, PLRG1, POLDIP3, POLR3K, POMP, PPHLN1, PPIA, PPID, PPP6C, PRDX1, PREP, PRKCSH, PROX1, PRPF19, PSMC2, PSMC3, PSMD1, PSMD10, PSMG4, PSPC1, PSPH, PTMA, PTPN1, PTPN12, PUM1, PUS1, RAB18, RANBP2, RANBP3, RARS1, RAVER1, RBM14, RBM38, RBM4, RCC1, RELN, RERE, RETSAT, REXO2, RFX7, RMDN3, RNPS1, ROMO1, RPA1, RPL17, RPL18A, RPS15A, RPS6KA3, RREB1, RRM2, RTKN, S100P, SAE1, SASH1, SCP2, SCYL1, SDHA, SEC23A, SEC23B, SEPHS1, SERPINE1, SF3A3, SH3BGRL3, SH3D19, SH3GL1, SIRT2, SLC39A14, SLFN14, SMARCA1, SMARCA4, SMC3, SNRNP200, SORBS1, SORL1, SPATS2L, SPTAN1, SRSF2, STAM2, STC2, STEEP1, STOM, STT3A, STT3B, STX10, SUPT16H, TAGLN, TARDBP, TBC1D4, TF, THOC3, THRAP3, THUMPD1, TJP2, TLN1, TMSB10, TNFAIP3, TNPO1, TNS3, TOMM34, TPRKB, TPT1, TRAP1, TRIM33, TSLIG3B, TSSC4, TXNL4A, UBA6, UBAP2L, UBASH3B, UGT2A3, USP14, VAMP8, VBP1, VCP, VMP1, VPS35, WDR43, XPA, XPO1, XRCC6, XTBD1, YWHAE, ZFAND3, ZFP36L1, ZMIZ1
Column: mmc5.xlsx-Significant_changes-Unnamed_2
Caption: Table S4AHA labeling nascent proteomics in HepG2 cells after PA stimulation

Genes (122): ACAA1, ACAA2, ACADVL, ACAT1, ACOX1, ACSL1, ACSL3, ACSL4, ADPGK, AIMP1, AKR1A1, ALDH1A1, ALDH1B1, ALDH7A1, ALDOA, ALG1, AP2A1, AP2B1, APOB, APOE, APP, ATP2A2, BSG, C3, CCDC47, CHKA, COPB1, COPG1, COQ8A, CPPED1, CUL3, CYP1A1, CYP27A1, DAD1, DCXR, DLD, ECHS1, ELOVL5, ENO1, ENO3, FABP1, FAF2, FGFR4, FOXA2, FOXO1, G6PD, GALE, GANAB, GAPDH, GFPT1, GLO1, GPX4, HADH, HADHA, HADHB, HK2, HMOX1, HSD17B12, IDE, IDH1, LDHA, LIPA, LONP2, LRP1, LTA4H, MAPK14, MID1IP1, MYO1C, NDRG1, NPC2, NUDT5, PACSIN2, PARK7, PC, PCK2, PDHB, PGM1, PGP, PIP4P1, PKM, PLIN2, PLIN3, PLOD3, PRKCQ, PRKCSH, PRNP, PRPF19, PSAP, RAB18, RAB1B, RAB35, RALY, RPN2, SAR1B, SCP2, SEC23A, SIRT2, SLC2A1, SLC38A3, SLC39A14, SORBS1, SORD, SORL1, STT3A, STT3B, SURF4, TBC1D4, TECR, TENT4B, TF, TFRC, TIGAR, TMED10, TMED2, TPI1, TRAP1, TSKU, UBAC2, UBE2K, UGP2, VMP1, VTI1B
Column: mmc5.xlsx-Significant_metabolic_proteins-Unnamed_1
Caption: Table S4AHA labeling nascent proteomics in HepG2 cells after PA stimulation

Genes (1879): AAGAB, AAK1, AATF, ABCA1, ABCC2, ABCC4, ABCF1, ABI1, ABL2, ABLIM1, ACACA, ACD, ACIN1, ACLY, ACOX1, ACSS2, ACTR8, ADAM17, ADCY9, ADD1, ADD3, ADHFE1, ADNP, ADRM1, ADSL, AEBP2, AFAP1, AFDN, AFF1, AGFG1, AGTPBP1, AHCTF1, AHNAK, AIFM1, AJUBA, AKAP1, AKAP11, AKAP12, AKAP13, AKAP8, AKIRIN2, AKT1, AKT1S1, ALDH1A1, ALDOA, ALKBH5, ALS2, AMOT, AMOTL2, AMPD2, ANAPC1, ANAPC4, ANK2, ANKHD1, ANKRD17, ANKRD52, ANKS1A, ANLN, ANTXR1, AP1AR, AP3B1, AP3D1, APBA2, APBB2, APC, APEH, APMAP, APOL1, APPL1, APRT, ARAP1, ARFGAP1, ARFGAP2, ARFGEF1, ARFGEF2, ARGLU1, ARHGAP1, ARHGAP12, ARHGAP17, ARHGAP18, ARHGAP21, ARHGAP35, ARHGAP5, ARHGDIA, ARHGEF1, ARHGEF11, ARHGEF12, ARHGEF16, ARHGEF17, ARHGEF18, ARHGEF2, ARHGEF40, ARID1A, ARID3A, ARID4B, ARK2N, ARL6IP4, ARMC10, ARMCX3, ARRB1, ASAP1, ASAP2, ASF1B, ASGR2, ASH2L, ASMTL, ASPSCR1, ATAD1, ATAD2, ATAT1, ATF2, ATF7, ATG16L1, ATG2B, ATG4B, ATG9A, ATL2, ATN1, ATP13A1, ATP2B1, ATP4B, ATP6V0A2, ATRIP, ATRX, ATXN2, ATXN2L, AXIN2, BABAM1, BACC1, BAG3, BAG6, BAHD1, BAIAP2, BAIAP2L1, BAIAP2L2, BAP1, BAZ1A, BAZ1B, BAZ2A, BCKDHA, BCL7B, BCL7C, BCL9, BCL9L, BCLAF1, BCOR, BCR, BDP1, BET1, BET1L, BICD2, BIRC6, BLOC1S3, BLTP3A, BMP2K, BMS1, BNIP2, BOD1L1, BRAF, BRAT1, BRCA1, BRD1, BRD2, BRD3, BRD4, BRD8, BRF2, BRPF3, BRWD1, BSG, BTF3, BUB1, BUD13, BYSL, C12orf43, C19orf47, C1QBP, C1orf198, C1orf226, C1orf52, C2CD2, C2CD2L, C2CD5, C8orf33, C9orf40, CAAP1, CAD, CADPS2, CALD1, CAMK2D, CAMSAP3, CANX, CAP1, CAPZA1, CAPZA2, CAPZB, CARHSP1, CARMIL1, CASC3, CASP7, CAST, CAVIN2, CBX3, CCAR2, CCDC43, CCDC6, CCDC61, CCDC82, CCDC85C, CCDC86, CCDC88A, CCDC88C, CCDC9, CCNB2, CCNH, CCNL1, CCNL2, CCNT2, CCNY, CCNYL1, CCPG1, CCT2, CD2AP, CD7, CDC23, CDC25B, CDC25C, CDC26, CDC27, CDC37, CDC40, CDC42EP1, CDC42EP4, CDC5L, CDC6, CDCA2, CDCA3, CDCA5, CDK11B, CDK12, CDK13, CDK16, CDR2, CDS2, CDV3, CEBPZ, CENPC, CENPF, CEP131, CEP170, CEP170B, CEP43, CERS4, CERT1, CETN2, CFAP97, CFL1, CFL2, CGN, CHAF1A, CHAF1B, CHAMP1, CHCHD3, CHD1, CHD4, CHD7, CHD8, CHD9, CHERP, CHLSN, CHMP2B, CHMP3, CHMP7, CHTF18, CIAPIN1, CIC, CIRSR, CIT, CLASP1, CLASP2, CLASRP, CLCN7, CLDN12, CLDN6, CLINT1, CLIP1, CLIP2, CLK1, CLK3, CLK4, CLMN, CLN3, CLNS1A, CLSPN, CLUH, CMTR1, CNKSR1, CNKSR3, CNNM3, CNNM4, CNOT12, CNOT2, CNOT4, COASY, COBLL1, COG1, COG4, COIL, COL19A1, COPA, COPB2, CPD, CPLX2, CPSF1, CPSF7, CREBBP, CRIP2, CRK, CRTC1, CRTC3, CSNK1D, CSNK2B, CSRP1, CSTF3, CTDP1, CTDSPL2, CTIF, CTNNA1, CTNNAL1, CTNNB1, CTNNBL1, CTNND1, CTPS1, CTR9, CTTN, CTTNBP2NL, CTU2, CUBN, CUL4A, CWF19L2, CXADR, CYB5B, CYP4V2, DAB2IP, DAP, DAXX, DBN1, DBNL, DCAF11, DCAF15, DCAF5, DCAF6, DCAF8, DCK, DCP1A, DCP1B, DCUN1D5, DDB2, DDHD1, DDX21, DDX24, DDX3X, DDX41, DDX42, DDX46, DDX47, DDX51, DDX54, DDX55, DENND1A, DENND4A, DENND4C, DENR, DES, DFFA, DGAT1, DGCR8, DHX16, DHX34, DHX57, DIDO1, DIP2A, DIP2B, DIS3L2, DKC1, DLC1, DLG1, DLG5, DLX6, DMAP1, DMD, DMTN, DMXL1, DNAH6, DNAJB6, DNAJC1, DNAJC17, DNAJC2, DNAJC21, DNAJC5, DNM1L, DNM2, DNMT1, DNTTIP2, DOCK5, DOCK7, DOT1L, DPF2, DPM1, DPYSL2, DSG2, DSN1, DSP, DST, DSTN, DTD1, DTL, DTNA, DTNBP1, DTX3L, DUS3L, DUSP16, DUSP9, DYNC1H1, DYNC1I2, DYNC1LI1, DYNC1LI2, DYTN, EAF1, EBAG9, EDC3, EDC4, EDF1, EEF1AKMT1, EEF1B2, EEF1D, EEF2K, EEPD1, EFHD2, EFR3A, EGLN1, EHBP1, EHBP1L1, EI24, EIF2A, EIF2B5, EIF2S2, EIF3B, EIF3G, EIF3J, EIF3K, EIF4A3, EIF4B, EIF4EBP1, EIF4EBP2, EIF4ENIF1, EIF4G1, EIF4G2, EIF4G3, EIF5B, EIF6, ELAC2, ELAVL1, ELF1, ELP1, EMD, EME1, EML3, EML4, ENO1, ENPP1, ENSA, ENTR1, EP300, EP400, EPB41, EPB41L1, EPB41L2, EPC2, EPHA2, EPN1, EPN2, EPPK1, EPRS1, EPS15, EPS15L1, EPS8L2, EPS8L3, ERBB2, ERBB3, ERCC5, ERCC6, ERCC6L, ERF, ERICH1, ERRFI1, ESF1, ESS2, ESYT1, ESYT2, EVA1A, EVL, EXOC1, EXOSC2, EXOSC9, EZH2, F11R, FAM117A, FAM117B, FAM135B, FAM169A, FAM171A1, FAM174C, FAM177A1, FAM219A, FAM234B, FAM53B, FAM53C, FAM76B, FARP1, FARP2, FASN, FASTKD2, FAT1, FCHO2, FCHSD2, FDX1, FDXR, FERMT2, FEZ2, FGFR3, FGFR4, FILIP1L, FIP1L1, FKBP15, FKBP5, FLII, FLNA, FLNB, FMNL2, FN1, FNBP1L, FNBP4, FNDC3B, FOXA1, FOXA2, FOXJ3, FOXK1, FOXK2, FOXO1, FOXO3, FOXP1, FOXP4, FRA10AC1, FRYL, FTH1, FTSJ3, FUBP1, FUNDC1, FUNDC2, FXR1, FXR2, FYRD1, G3BP1, G3BP2, G6PD, GAB1, GAPDH, GAPVD1, GASK1B, GATAD2A, GATAD2B, GBF1, GCFC2, GFPT1, GGNBP2, GIGYF2, GINS2, GINS4, GIT1, GIT2, GLCE, GMPS, GNL1, GOLGA4, GOLGA5, GOLGB1, GOLIM4, GOLM2, GORASP2, GPALPP1, GPATCH1, GPATCH2, GPATCH8, GPHN, GPI, GPKOW, GPN1, GPRC5C, GRIPAP1, GSE1, GSK3B, GTF2F1, GTF2I, GTF3C1, GTF3C2, GTF3C3, GTPBP1, GTSE1, GYG2, GZF1, H1-2, H1-4, H1-5, HABP4, HACD3, HARS2, HAUS6, HCFC1, HDAC1, HDAC2, HDAC4, HDGF, HDGFL2, HDLBP, HEATR6, HECTD1, HELLS, HELZ, HEPACAM, HERC2, HEXIM2, HIC2, HIRIP3, HJURP, HLA-A, HMG20A, HMGA1, HMGCR, HMGCS1, HMGXB4, HNF1A, HNF1B, HNF4A, HNRNPA1, HNRNPA3, HNRNPC, HNRNPDL, HNRNPH1, HNRNPK, HNRNPLL, HNRNPM, HNRNPU, HNRNPUL1, HNRNPUL2, HOXD1, HPCA, HPS5, HS1BP3, HSD17B4, HSF1, HSP90AA1, HSP90AB1, HSPA4, HSPB1, HTATSF1, HTT, HUWE1, IARS1, IBTK, ICAM1, IER3, IGF2BP2, IGF2R, IKBIP, IKBKB, IL1RAP, IL1RAPL2, ILF3, ILKAP, IMPDH2, INCENP, INF2, ING5, INO80B, INPP5D, INPP5F, INTS10, INTS13, IPO5, IQGAP1, IQGAP2, IQSEC1, IRF2BP1, IRF2BP2, IRF2BPL, IRS1, ISCU, ITIH2, ITPR3, ITPRID2, ITSN1, ITSN2, IWS1, JADE3, JAG1, JMJD1C, JMY, JPT1, JUN, JUND, KANK1, KANK4, KAT6A, KAT7, KAT8, KCTD15, KDM1A, KDM2A, KDM2B, KDM3B, KDM4A, KDM5A, KDM6A, KHDRBS1, KHSRP, KIAA0930, KIAA1143, KIAA1217, KIAA1671, KIF13A, KIF13B, KIF16B, KIF1B, KIF21A, KIF23, KIF4A, KIF5B, KIFC1, KLC1, KLC2, KLC4, KLF3, KLHDC4, KMT2D, KNOP1, KPNA2, KPNA3, KPNA4, KPNA6, KRI1, KRR1, KRT18, KSR1, KTN1, L3MBTL3, LAD1, LAMTOR1, LARP1, LARP1B, LARP4, LARP4B, LARP7, LAS1L, LASP1, LATS1, LEMD2, LEMD3, LEO1, LIG1, LIG3, LIMA1, LIMK1, LIN37, LIN52, LIN54, LLGL2, LMNA, LMNB1, LMNB2, LMO7, LPIN2, LRBA, LRCH1, LRCH3, LRRC45, LRRC47, LRRFIP1, LRRFIP2, LRWD1, LSM12, LSM14A, LSR, LTV1, LUC7L2, LUZP1, LYN, MACF1, MACO1, MADD, MAF1, MAGED2, MAN2A1, MAN2A2, MAP1B, MAP1S, MAP2K2, MAP3K2, MAP3K7, MAP4, MAP4K4, MAP4K5, MAP7D1, MAP7D2, MAPK1, MAPK14, MAPK1IP1L, MAPRE1, MAPT, MARCKS, MARCKSL1, MARF1, MARK2, MARK3, MARVELD2, MAST2, MASTL, MATR3, MAVS, MAX, MCM10, MCM2, MCM3, MCM3AP, MCM4, MCM6, MCMBP, MCRIP1, MCRS1, MDC1, MDM2, MDN1, MECP2, MED1, MED13, MED24, MELK, MEPCE, MET, METAP2, METTL3, MFAP1, MGA, MGME1, MGRN1, MICAL1, MICALL1, MIDEAS, MIEF1, MIER3, MINK1, MIOS, MIS18BP1, MKI67, MLF2, MLH1, MLXIP, MLXIPL, MMP15, MOB1A, MOCOS, MON1A, MORC2, MOV10, MPDZ, MPHOSPH10, MPHOSPH6, MPHOSPH8, MPRIP, MPZL1, MRE11, MSANTD2, MSANTD4, MSH6, MSL1, MSL3, MTA1, MTA2, MTCL1, MTDH, MTFR1, MTFR1L, MTMR10, MTMR12, MTMR2, MTMR3, MTMR4, MTSS2, MVD, MXRA7, MYBBP1A, MYC, MYCBP2, MYEF2, MYH10, MYH9, MYLK, MYO18A, MYO1C, MYO9B, MYSM1, NAB2, NACA, NADK, NAF1, NAGK, NAP1L1, NAP1L4, NASP, NAV2, NBN, NCAPD2, NCAPD3, NCAPG, NCAPH2, NCBP1, NCK1, NCOA4, NCOA5, NCOR1, NCOR2, NDE1, NDEL1, NDRG1, NDRG2, NDRG3, NECTIN1, NEDD4L, NEK1, NEK3, NEK9, NELFB, NELFE, NEMF, NES, NEXN, NFAT5, NFATC2, NFATC2IP, NFIC, NFIL3, NFIX, NFRKB, NGDN, NGRN, NHERF1, NHSL1, NHSL3, NIBAN2, NIFK, NIPBL, NKAP, NKD1, NMD3, NME1, NMNAT1, NMT1, NOB1, NOC2L, NOL4L, NOL8, NOLC1, NONO, NOP14, NOP2, NOP56, NOP58, NOPCHAP1, NOS1AP, NPM1, NPM3, NQO1, NRBF2, NRBP1, NRDC, NSD2, NSFL1C, NSL1, NSRP1, NSUN2, NUCB1, NUCKS1, NUCLEOLIN, NUDC, NUFIP1, NUFIP2, NUMA1, NUP107, NUP153, NUP155, NUP160, NUP188, NUP205, NUP214, NUP35, NUP50, NUP88, NUP98, OCIAD1, OFD1, OGA, OGFR, ORC6, OSBP, OSBPL11, OSBPL3, OSTF1, OSTM1, OTUB1, OTUD4, OTUD5, OXR1, PA2G4, PABIR1, PABIR2, PABPN1, PACS1, PACSIN3, PAFAH1B2, PAGR1, PAICS, PAK1IP1, PAK2, PAK4, PALB2, PALLD, PALM2AKAP2, PALM3, PANK2, PANK4, PANX1, PARD3, PARD3B, PARD6B, PARG, PARN, PARP1, PARP4, PARVA, PATL1, PAWR, PAXBP1, PAXX, PBK, PBRM1, PBX2, PCBP1, PCBP2, PCIF1, PCM1, PCNP, PCNT, PCYT1A, PCYT1B, PDCD4, PDCD5, PDCL, PDE4DIP, PDHA1, PDIA6, PDLIM1, PDLIM5, PDS5A, PDS5B, PDXDC1, PDZD8, PEA15, PEBP1, PEG10, PEG3, PELP1, PEX1, PEX19, PFAS, PFDN4, PFDN5, PFKFB2, PGK1, PGM1, PGM3, PGRMC1, PGRMC2, PHACTR4, PHAX, PHC2, PHC3, PHF10, PHF12, PHF14, PHF2, PHF3, PHF6, PHF8, PHIP, PHKA2, PHKB, PHLDB1, PHLDB2, PHRF1, PHYHIPL, PI4K2A, PI4KB, PIAS1, PIEZO1, PIKFYVE, PKM, PKN1, PKN2, PKP2, PKP3, PKP4, PLCD3, PLD1, PLEC, PLEKHA3, PLEKHA5, PLEKHA6, PLEKHA7, PLEKHG3, PLEKHM2, PLEKHO2, PLK1, PLLP, PML, PNISR, PNKP, PNN, PNPLA2, PODXL2, POGZ, POLA2, POLD3, POLDIP3, POLR1F, POLR1G, POLR2A, POLR3E, POM121C, POP5, POTEA, POU2F1, PPA2, PPAN, PPFIA1, PPFIBP1, PPFIBP2, PPHLN1, PPIG, PPIL4, PPIP5K2, PPM1H, PPME1, PPP1CA, PPP1R10, PPP1R12A, PPP1R13B, PPP1R13L, PPP1R35, PPP1R3E, PPP1R9A, PPP2R5D, PPP4R2, PPP4R3A, PPP4R3B, PPP6R2, PPP6R3, PRAG1, PRC1, PRCC, PRDX6, PRKAA1, PRKAB1, PRKAB2, PRKAR1A, PRKAR1B, PRKAR2A, PRKCA, PRKCD, PRKCI, PRKD3, PRKDC, PRKRA, PROSER2, PROX1, PRP4K, PRPF3, PRPF31, PRPF38B, PRPF40B, PRPSAP2, PRR12, PRRC2A, PRRC2B, PRRC2C, PSEN1, PSIP1, PSMA3, PSMA5, PSMC3, PSMD1, PSMD2, PSMD4, PSME2, PSME3, PSMF1, PTDSS2, PTGES3, PTMA, PTOV1, PTPN12, PTPN2, PTPN23, PTPN3, PTPRK, PTPRU, PUM1, PUM2, PURB, PUS1, PWP1, PWWP2A, PXN, PYGO2, PYM1, QSOX2, R3HDM1, R3HDM2, RAB11FIP1, RAB11FIP5, RAB12, RAB3GAP1, RAB3IP, RAB4A, RAB6A, RABEP1, RABEP2, RABGAP1, RABGAP1L, RABGGTB, RABL6, RACGAP1, RAD18, RAD21, RAD23A, RAD23B, RAD50, RAD51AP1, RAD54L2, RAD9A, RAF1, RAI1, RALBP1, RALGAPA1, RALGAPA2, RALGAPB, RALGPS2, RALY, RANBP1, RANBP2, RANBP3, RANGAP1, RAP1GAP, RAPGEF6, RAPH1, RASAL2, RAVER1, RB1, RB1CC1, RBBP6, RBBP8, RBL1, RBM10, RBM12, RBM12B, RBM14, RBM15, RBM15B, RBM17, RBM25, RBM33, RBM34, RBM39, RBM5, RBM6, RBM8A, RBMX, RCC1, RCOR1, RCOR2, RECQL5, REEP3, REEP4, RELCH, RELL1, REPS1, RER1, RERE, RETREG2, RETREG3, RFC1, RFFL, RFX7, RGS3, RICTOR, RIF1, RIMS1, RIMS2, RIN1, RING1, RIOK1, RIOK2, RIPOR1, RLF, RMDN3, RNF113A, RNF123, RNF20, RNF213, RNF31, RNF4, RNH1, ROBO1, ROCK2, RPL17, RPL18A, RPL22L1, RPL24, RPL31, RPL4, RPLP2, RPP30, RPP38, RPRD1A, RPRD1B, RPRD2, RPS17, RPS2, RPS26, RPS27, RPS3, RPS3A, RPS6, RPS6KA1, RPS6KA3, RPS6KC1, RPTOR, RPUSD2, RRAGC, RRAS2, RRBP1, RREB1, RRM2, RRP15, RRP1B, RRP8, RSBN1L, RSF1, RSL1D1, RSRC2, RTF1, RTKN, RTN4, RUNDC1, RUNX1, SAC3D1, SACK1D, SACK1G, SACK1H, SAFB, SAFB2, SAMHD1, SAP30, SAP30BP, SAP30L, SART1, SART3, SASH1, SBNO1, SCAF1, SCAF11, SCAF4, SCAF8, SCAMP2, SCARF2, SCD, SCFD1, SCML2, SCRIB, SCYL1, SDAD1, SDC1, SDE2, SEC16A, SEC31A, SEC61B, SEMA6A, SENP3, SEPTIN9, SERBP1, SET, SETD1A, SETD2, SF1, SF3A1, SF3B1, SF3B2, SFSWAP, SGPP1, SGTA, SH2B1, SH2D4A, SH3BP1, SH3BP4, SH3BP5L, SH3KBP1, SH3PXD2A, SHANK2, SHANK3, SHARPIN, SHB, SHROOM1, SHTN1, SIK2, SIK3, SIN3A, SIPA1, SIPA1L1, SIRAL1, SIRT1, SKA3, SKIC2, SKP2, SLAIN2, SLC12A2, SLC12A4, SLC12A6, SLC12A7, SLC13A5, SLC16A1, SLC16A3, SLC19A3, SLC1A5, SLC20A1, SLC20A2, SLC23A2, SLC26A6, SLC2A1, SLC2A3, SLC2A4, SLC30A1, SLC35B2, SLC35H1, SLC38A3, SLC39A14, SLC39A3, SLC3A2, SLC43A2, SLC4A1AP, SLC4A2, SLC4A7, SLC66A2, SLC6A14, SLC7A5, SLC9A1, SLCO4C1, SLF2, SLIRP, SLK, SLTM, SLX4, SMAD2, SMAD5, SMAP2, SMARCA1, SMARCA4, SMARCA5, SMARCAD1, SMARCC1, SMARCC2, SMC4, SMC6, SMG1, SMG5, SMG6, SMG7, SMG8, SMG9, SMIM1, SMN1, SNAP23, SNAPC4, SNIP1, SNRNP200, SNRNP70, SNRPA1, SNTB1, SNTB2, SNW1, SNX1, SNX15, SNX17, SON, SORBS1, SORBS2, SORBS3, SORT1, SOS1, SOWAHC, SOX13, SOX5, SP1, SP100, SP110, SP3, SP5, SPAG9, SPAST, SPATA18, SPATS2L, SPECC1L, SPEN, SPINDOC, SPP1, SPRED2, SPRY4, SPTAN1, SPTBN1, SQSTM1, SRBD1, SRC, SRF, SRGAP2, SRP72, SRPK1, SRPK2, SRRM1, SRRM2, SRRT, SRSF1, SRSF10, SRSF11, SRSF2, SRSF6, SRSF9, SSB, SSBP3, SSBP4, SSH3, SSR1, SSR3, SSX2IP, ST13, STAG1, STARD10, STARD13, STAU1, STAU2, STEAP3, STIM1, STIM2, STK10, STK11, STK11IP, STK17A, STK26, STK3, STMN1, STRAP, STRIP1, STRN, STRN3, STRN4, STT3B, STUB1, STX18, STX4, STX6, STX7, STXBP5, SUB1, SUDS3, SUGP1, SUMO1, SUPT5H, SUPT6H, SUPT7L, SURF6, SUV39H2, SUZ12, SVIL, SYAP1, SYF2, SYMPK, SYNGR2, SYNJ1, SYNRG, SZRD1, TACC1, TACC2, TACC3, TAF12, TAF15, TAF3, TAF7, TANC1, TAOK3, TASOR, TBC1D10B, TBC1D15, TBC1D2B, TBC1D4, TBC1D5, TCEA1, TCEA3, TCEAL4, TCF12, TCF7L2, TCOF1, TCP1, TDRD7, TECPR2, TERF1, TERF2, TERF2IP, TEX2, TFG, TFIP11, TFPT, TGFB1I1, TGFBR2, TGIF2, TGIF2LX, TGOLN2, TGS1, THAP8, THOC1, THOC2, THOC5, THRAP3, THUMPD1, TIMELESS, TJAP1, TJP1, TJP2, TK1, TLE1, TLE4, TLN1, TMCC1, TMEM201, TMEM230, TMEM237, TMEM245, TMEM45B, TMEM51, TMEM87A, TMEM87B, TMF1, TMOD3, TMPO, TMX1, TMX2, TNFRSF21, TNK1, TNRC18, TNRC6B, TNS3, TOB1, TOE1, TOM1L1, TOMM20, TOMM22, TOMM70, TOP1, TOP2A, TOP2B, TOPORS, TOR1AIP1, TOX4, TP53BP1, TP53BP2, TP53TG3, TPD52, TPD52L2, TPI1, TPMT, TPR, TPX2, TRA2A, TRA2B, TRAF2, TRAF4, TRAF7, TRAFD1, TRAPPC12, TRAPPC9, TRH, TRIM24, TRIM25, TRIM28, TRIM47, TRIM56, TRIM71, TRIP10, TRIP11, TRIP12, TRMT1, TRMT112, TRPV2, TRUB1, TSC1, TSC2, TSC22D4, TSLIG2, TSSC4, TTC1, TTC28, TTC4, TTC7A, TTF1, TTI1, TTK, TTLL12, TTN, TUBGCP3, TUSC2, TUT1, TXLNA, U2AF2, U2SURP, UBA1, UBAP2L, UBE2J1, UBE2O, UBE2V1, UBE4B, UBL7, UBR4, UBR5, UBXN7, UCKL1, UFD1, UGDH, UGGT1, UGP2, UIMC1, ULK1, UNC13D, UNC45A, UNG, UNK, UPF1, UQCRH, URI1, USO1, USP1, USP10, USP14, USP15, USP16, USP20, USP24, USP34, USP39, USP42, USP5, USP6NL, USP7, USP8, UTP14A, UTP20, UTP3, VAMP4, VAPB, VCL, VDAC1, VDAC2, VDAC3, VIL1, VIRMA, VPS26A, VPS50, VPS51, VRK3, WAPL, WASHC2C, WBP11, WDCP, WDHD1, WDR3, WDR33, WDR43, WDR44, WDR62, WDR70, WDR75, WDR77, WIZ, WNK1, WNK2, WRAP53, WTAP, WWTR1, XPC, XPO4, XPO6, XRCC1, XRCC4, XRN1, XRN2, YAP1, YBX1, YBX3, YEATS2, YIPF2, YIPF6, YJU2, YRDC, YTHDC1, YTHDC2, YTHDF2, YWHAE, YWHAZ, YY1, ZBTB10, ZBTB21, ZBTB33, ZBTB38, ZBTB7A, ZC3H11A, ZC3H13, ZC3H14, ZC3H18, ZC3H4, ZC3HAV1, ZC3HC1, ZCCHC2, ZCCHC8, ZCRB1, ZDHHC5, ZFP36L2, ZFPM1, ZFR, ZFYVE19, ZHX3, ZMYM3, ZMYM4, ZMYND8, ZNF106, ZNF148, ZNF16, ZNF217, ZNF316, ZNF318, ZNF444, ZNF516, ZNF609, ZNF638, ZNF639, ZNF655, ZNF687, ZNF768, ZNF830, ZNHIT3, ZNRF2, ZRANB2, ZRANB3, ZYX, ZZEF1
Column: mmc3.xlsx-Original_Data-Unnamed_3
Caption: Table S2Phosphorylated proteomics analysis of PA-stimulated HepG2 cells

Genes (262): AAK1, AFDN, AHCTF1, AJUBA, AKIRIN2, ALDH1A1, ALS2, AMPD2, ANAPC1, APEH, APPL1, ARHGEF2, ARID1A, ARK2N, ASH2L, ATAT1, ATF2, ATG4B, ATG9A, BAIAP2, BCL7B, BCLAF1, BCOR, BLTP3A, CAMK2D, CAMSAP3, CAST, CAVIN2, CCDC82, CCDC85C, CCNY, CDK12, CDK13, CENPC, CHAF1A, CHAMP1, CHD1, CHD8, CHMP2B, CLINT1, CLK4, CNOT12, COBLL1, CTDP1, CTNNAL1, CTNNB1, CUBN, CXADR, DBNL, DCAF6, DENND1A, DIDO1, DMD, DMTN, DNAJC17, DOCK5, DOCK7, DOT1L, DUSP9, DYNC1LI1, EHBP1L1, EIF2S2, EIF3B, EIF3G, EIF4B, EIF4EBP2, EIF4G1, EPB41, EPB41L2, EPN1, EPS8L2, ERCC5, EVL, EXOSC2, F11R, FAM169A, FAM171A1, FARP1, FARP2, FASN, FGFR3, FLNB, FRYL, FTSJ3, FXR1, GAB1, GAPDH, GGNBP2, GLCE, GOLGB1, GPALPP1, GPATCH2, GPATCH8, HDAC4, HELLS, HNF1B, HNF4A, HNRNPA1, HSF1, HTATSF1, IKBKB, IL1RAPL2, IRF2BP2, IRS1, ITPRID2, IWS1, JAG1, KIAA1671, KIF13A, KIF1B, KIF21A, KLC4, KRT18, KSR1, LMO7, LSR, MADD, MAP1B, MAP4, MAPK14, MCM2, MELK, MGA, MICAL1, MIDEAS, MIS18BP1, MPRIP, MSH6, MTCL1, MYH10, NCAPD3, NDRG2, NEK1, NELFE, NHERF1, NHSL3, NOP56, NPM3, NUCLEOLIN, NUMA1, NUP153, NUP155, NUP160, NUP214, OGFR, OSBPL3, PALLD, PCM1, PCYT1B, PDCD4, PDXDC1, PEA15, PEX1, PGM3, PGRMC2, PHACTR4, PHC2, PHLDB2, PLD1, PLEC, PLLP, PNN, PPFIBP1, PPP1R12A, PPP4R3B, PPP6R2, PRKCA, PRRC2A, PRRC2C, PTMA, PTPN12, R3HDM2, RABL6, RAPH1, RASAL2, RBBP6, RBL1, RBM12B, RBM39, RCOR2, RFC1, RIF1, RIMS2, RIN1, RNF213, RNH1, RPL18A, RPL24, RSF1, SAP30BP, SCAF1, SCAMP2, SCRIB, SDC1, SEC16A, SERBP1, SET, SF3B1, SHANK2, SIK2, SIPA1L1, SLC23A2, SLC30A1, SLC3A2, SLCO4C1, SLF2, SMG8, SNAP23, SON, SORBS2, SORBS3, SPP1, SQSTM1, SRF, SRRM2, SRSF1, SRSF10, SRSF2, SVIL, SYNRG, TAF12, TAF7, TBC1D4, TBC1D5, TCEA3, TCOF1, TGIF2, THRAP3, TK1, TMEM230, TMEM45B, TMPO, TOB1, TOP2A, TPD52, TPD52L2, TPR, TRIM47, TRIP10, TTC28, UBAP2L, UBE2O, UFD1, UNK, USP16, VPS50, WASHC2C, WIZ, XRCC1, YAP1, YBX3, YWHAE, ZC3H13, ZC3H18, ZC3HC1, ZCCHC8, ZFPM1, ZFYVE19, ZMYND8, ZNF217, ZNF318, ZNF687
Column: mmc3.xlsx-Significant_p-Sites-Unnamed_3
Caption: Table S2Phosphorylated proteomics analysis of PA-stimulated HepG2 cells

Paper: PMC10641227 (part 2 of 2)
